Gene lists read by software from the paper's tables and supplementary files (Rummagene). Names were converted to human gene symbols, whatever the organism studied; row order is not kept.

Genes (13): AKT1, ADAM17, CDK5R1, APH1A, NCSTN, PSEN2, CAPN1, ADAM10, BACE1, PSENEN, MAPT, CDK5, APP
Column: ijms-16-02386.pdf-0-Gene

Genes (9): APH1A, PSEN2, ADAM17, PSENEN, BACE1, ADAM10, AKT1, CAPN1, NCSTN
Column: ijms-16-02386.pdf-1-Gene

Paper: PMC4346842
